Paper: PMC3849959
Source: Rummagene, which extracts columns of genes from supplementary tables. Genes are given as human symbols even where the study used another organism, and not in the table's order.

Column: tp2013100a.nxml--Gene
Caption: **Table 4**  For pedigree 5, candidate genes containing functional sequence variants that passed screening tests for false positives, were rare in unselected controls and showed significant familial evidenceAUTS2HRCT1FAM38ATGM3HDLBPRFX8COL1A1NEURL4RD3MUTYHTHOC1LOC342918PRSS41ZNF497SLC22A9
Genes (14): TGM3, ZNF497, THOC1, PRSS41, RFX8, COL1A1, MUTYH, HRCT1, SLC22A9, HDLBP, RD3, PIEZO1, AUTS2, NEURL4
